Paper: PMC12616734
Source: Rummagene, which extracts columns of genes from supplementary tables. Genes are given as human symbols even where the study used another organism, and not in the table's order.

Column: nihms-2120605.nxml-Table_1-Gene_Symbol
Genes (6): ATL1, REEP1, REEP2, RTN2, SPAST, ZFYVE27
